Paper: PMC9768497 (part 3 of 8)
Gene lists read by software from the paper's tables and supplementary files (Rummagene). Names were converted to human gene symbols, whatever the organism studied; row order is not kept.

Column: Table1.xlsx-S1-Unnamed_3
Caption: Click here for additional data file
Genes (2107): SPTY2D1, ENC1, DTX4, RAB7A, METRNL, CRACD, TSSK6, OTUD4, CD8A, DOCK5, PITX1, LRRC8B, SOCS3, RUSC2, DDIT4, OLFM2, ARHGAP20, SDC4, ZNF79, STPG1, B3GNT2, DPYSL4, PDE3A, SCML2, SLC37A3, ZNF813, EPPK1, GMEB1, ANKRD1, CA12, TGM1, IL7, NABP1, APLP1, SGPP2, ADGRF5, SPOPL, EPHB4, DENND2B, FLCN, ZFR, TRPM7, NLRP3, PEAK1, MARVELD2, HSPA4L, LIMA1, ARFGEF3, FOSB, PARD6G, GLTPD2, STXBP3, NT5C1B, DUSP1, CDH3, MAST2, CLMN, HKDC1, CNOT6L, BAX, HPS5, LETM1, CAMSAP1, LIN7A, TOR3A, THUMPD2, SCRIB, JAG2, JAK2, AKAP11, PNPO, PPP1R10, ZNF114, CAV1, GAL, COL27A1, ZNF668, CSF2, TMEM168, ZNF324, GRIN3B, RASD1, PFKFB3, PGAP1, OR10A3, RNF125, TNFRSF10D, ZFP36L1, PSAT1, ANKHD1, BRAF, USP12, MCC, ANGPTL4, ZC3H18, ALKBH8, LACC1, CEP250, FST, TGFBR3, GGT1, CNNM4, PLEKHA5, BHLHE40, TMOD3, MICAL2, AREG, QDPR, CDK5R1, SLC29A1, ADAMTS6, RPS17, BRF2, SCG5, ADM, SLC20A1, TP53I3, C9orf72, FOXK1, NTF4, FAXC, SLC2A8, PEG10, MKLN1, STRN, PPIF, LIF, SLC25A30, BYSL, B4GALNT1, EFHD1, SLC26A1, PSD4, BAG3, DSG2, CALB2, LMCD1, SLC35G2, CYP2S1, TASOR2, NATD1, IRX5, ZNF761, MOV10, PPP1R15A, PLCD3, N4BP2, IRF5, CHST2, HELZ2, ZNF74, HSPA9, SSBP3, DPYSL5, F2RL2, NIPA1, ZBTB14, BIK, TANC1, CSGALNACT2, TMEM131L, CERS6, VSIG2, VPS37B, OSBPL10, RSPO3, GNAQ, ZNF343, KRT15, IL12A, RABGGTA, RHOB, PCDH1, ZNF583, PINX1, USP18, SUSD6, ODR4, HOXA10, HTRA4, TAF13, EMILIN3, ZFP28, FAM117B, ARHGAP21, SCN3B, HSPA14, INPP1, PFKFB2, TCF20, CACNB4, TGFB3, CARMIL1, EPS8L2, RELT, SMAD7, EPHB3, SLC60A2, RFK, CEACAM1, ARHGEF11, RETSAT, TNKS2, PGF, FAM120AOS, ELL, RASEF, NCKIPSD, UTP20, KBTBD6, GAN, TNFRSF10B, PMAIP1, CAV2, PDE8A, KIF5C, NFKBIZ, SUGCT, FZD8, AFF1, TRPC3, TMEM158, TMCC3, NTRK1, AKR1E2, ABHD5, ANKRD33B, ASAH2, NACC2, STK24, SLC35E4, CASZ1, MYOM3, PCNX4, ZNRF2, ARID3B, LBH, YWHAG, KRT34, GSR, ADAMTS13, IL6, DRAM1, UPP1, HIC1, SH2D5, CMIP, PELI2, AK4, MAB21L1, CEMIP2, BBS4, TRIM47, AARS2, ITPKB, LRRC71, LRP11, ZFPM1, IL13RA2, HIVEP2, SYNPO, FLNC, NIPAL4, PTAFR, WDR41, TAGLN3, HES1, BTBD10, RAB11FIP2, HPCAL4, VWA8, ZC2HC1C, STMN3, DENND2C, KDM6A, PPP4R3A, DIAPH1, SLC22A15, PCDH9, NDUFV2, BRIX1, IQANK1, STK17A, EGLN3, MAP3K3, LYPLA1, TSPAN5, PRRC2B, ZNFX1, INSRR, MYO1E, ATP2B4, PRKG2, CGAS, MYORG, SLC12A7, PTGIR, EDA2R, TBC1D9, SDK2, SNRK, ZRSR2, RRAD, TRAF3IP2, CYP26B1, CCIN, CAMSAP2, MFHAS1, PRELID2, TLR4, ZSCAN25, TTPAL, DEPDC7, GPD1, WNT9A, FRMD5, NKAIN1, TMEM209, NECTIN4, ZNF654, NFATC3, MYO6, CLDN14, CYSTM1, CFAP45, BAIAP2L1, TSLIG3C, SPRY2, SERTAD4, C1orf74, RIBC2, EFNA2, MAP6, JUN, FCHO2, DHRS13, BRI3BP, MYO1B, ADAMTS15, POU2F2, SH3BP5L, ZNF774, ISCU, FBXO45, CDKN1A, RAB23, GJA1, MTSS2, FERMT3, RALGDS, DDB2, PLK2, MRPL39, IQCB1, ABTB2, IGSF3, ST3GAL4, VCAN, USP4, TMEM68, CBLN2, SPHK1, IPPK, SIMC1, AEN, SHC1, MED13L, FBXW7, IL12RB1, CXCL3, RGS4, FCGBP, PTGFRN, BACH1, GAB1, STRADA, PITPNM2, RBM12, SRPK2, MGAT5, CDCP1, TP73, DICER1, CEP76, SGTB, TBXA2R, CXCL5, ETNK1, PHLDB3, TMEM151A, NOTCH1, ATL1, SERPIND1, OGFOD1, RPA4, ADCY1, APBB3, PRRG4, CNKSR3, CTHRC1, ZNF518A, EGFLAM, MID2, TKT, GABRQ, GREB1L, L3MBTL3, MINDY3, SLC6A8, PTPN22, NKX2-4, CFAP20DC, ESS2, ABCA12, PLIN4, ANO7, SLC2A1, PPP2R2A, DUSP2, KIF1B, SMG9, FUT1, UGT2B7, PCDHGA12, CDH10, CLDN4, SOBP, RBMS1, EXT1, OSBP2, CPEB2, NLE1, F8A1, PPP2R2C, MNX1, MTX3, LATS1, OPHN1, RHOF, KIF16B, FRS2, SGMS1, TET2, NOCT, ARHGAP30, TXNRD1, LSP1, GPATCH4, BLOC1S2, FMNL2, ANKH, SNAI3, TXLNA, MSN, PLEKHG5, MTSS1, TNFRSF10A, IL33, CEP85L, DAB2IP, WHAMM, SPATA7, FOLR3, DISP3, GCSAM, TMEM201, WWP1, RCOR2, MAFF, RGL1, DUSP6, ONECUT2, GM2A, PEAR1, ZNF703, PRSS3, PLD6, PDE4D, SNRNP48, ADAMTS5, FANCA, ATP2A2, TRIM36, ATAD2B, MAL2, MAMDC4, YPEL3, GXYLT1, ANXA8, COBLL1, ZDHHC11, BDP1, SLC1A4, PIK3R1, PANK1, SLC26A7, HSDL2, CEP164, TRIM55, ANKRA2, ANKRD26, TSGA10IP, ZNF792, DOT1L, ELAVL2, CD44, CCN2, ALMS1, TCP11L1, FOXA1, ALAS1, PHTF2, NGF, SLC25A45, SHROOM2, SLC4A4, ELOVL4, C3orf52, IGHMBP2, CREB3L2, RPS6KA5, CPT2, TRIAP1, CYP4F11, NSG1, NEMP2, STX1A, PDLIM3, DERA, PTP4A1, LAPTM5, TMEM92, RB1, NRARP, BCL2L11, SULF2, BCL2, NFX1, BCL9L, PLEKHA3, KCNC4, PLCXD1, TMEM121, CHRNA3, MGA, BRMS1L, SPATA18, ABHD4, DMRTA1, RBP4, PODNL1, GNAI1, SLC16A10, MAP4K4, CERS2, ZNF563, CFAP251, ANGPT2, MSI1, NT5DC3, MAK16, RUBCN, BTN2A1, SRGAP1, ZNF708, MAP3K9, PER2, HIVEP1, SOX18, KLF10, PARP10, ELOA, GCH1, CRPPA, STYK1, ZKSCAN2, AOC3, PTPRU, FAM131B, ZNF777, MR1, ULBP1, HAP1, TMEM164, MIMS2, ARHGAP22, TERF2IP, KHDRBS3, HSPA1A, SPIN4, CDK17, INPP5F, MEGF9, AGO2, E2F7, IDH3A, ZNF470, TAS2R31, CSF1R, ZNF485, AKAP1, HAS3, DUSP18, FEM1B, RAB27B, PDE4B, DUSP4, IL1A, TNFRSF11A, KDM4B, WHRN, PCDH12, CARNMT1, NPR1, CHST10, ZNF385A, PPP1R13B, MAP1A, TCF7, CCRL2, CCNE1, LRRTM2, VLDLR, HSPA2, SLC35D1, MTA2, ZDHHC5, AMOTL2, BEND3, KCNIP3, PDE4C, USP37, TBX20, POM121C, SEC22A, PUSL1, CEP170B, FNBP1L, STARD9, TOP3A, CNOT6, ABCA1, NRROS, MAST3, RINL, SETMAR, PPM1A, FAM171B, LCOR, ZNF525, PLEKHG1, DCLRE1B, CLDN6, ARHGAP4, CXCL2, WASF2, AVPI1, RANBP9, NR1D1, B3GNT5, CNTNAP3, RAB39A, SPSB1, PA2G4, PRKAB2, DUSP14, SPATA31H1, RAD54B, GDF15, ESM1, BRD10, SRA1, DDX21, CARD10, SH2D2A, PID1, IL7R, GASK1B, PUM3, NCOA2, EDEM1, PDE2A, STOM, LST1, SPIRE1, ZNF527, CHST3, PHF3, BRD2, ACVR1C, MANEAL, PNP, DOCK4, MYCL, FOXP4, CHST11, SNX15, TIGAR, MTHFD2, SYNJ1, EIF5B, NBPF26, HUS1B, CXCR6, PLXNB3, IKZF2, OPCML, SLC23A2, PVR, IL33R, ZNF347, RASSF8, IPO7, MLKL, CCNJ, SIGMAR1, GFOD1, ZNF462, RAB1A, SKI, TULP3, LHX2, SLC41A1, KCNQ5, ELF4, TEAD3, ANTXR2, KAT2B, POLR3D, HIVEP3, NUDT11, USP31, SRC, PTPN4, SLC1A5, FOXJ2, TLE1, MOB3A, ADCY9, USP2, EAF1, MAPK8, EHD1, JPH1, CD46, MYO5A, GNB4, MYB, H2BC12, TMC4, TBR1, NTN3, SLC49A3, PRPF8, ATG4A, PRDM2, CPE, ZBTB11, OXSR1, STEAP2, LZTS1, P2RX5, RTN4R, HIPK3, CSNK1G1, CDIP1, SLC7A6, ISG15, PSCA, GLYATL1, ADGRL3, GNA15, RAB3GAP1, EEPD1, ETV3, ALDH1L2, IGFBPL1, KMT2C, SLC25A25, LIMD1, GNL3L, NBPF10, IKBIP, ADIPOR1, SHROOM3, SAA2, MED15, ALDH3A1, PELI1, SOCS4, ZMAT3, CHD9, TMEM33, TCOF1, KIF26B, TMEM63B, GIT1, PKNOX1, DOP1A, KDSR, ZNF417, MED20, SPRYD3, NXN, GJD3, NOS1AP, AREL1, SERINC5, TRPV3, CYYR1, AHNAK2, MFN2, SERTAD1, ISM1, RAG1, CRYBG2, ASCC3, TNFRSF14, WDR43, NECTIN1, BCL10, SOCS1, NR4A3, RGCC, MIER2, TMEM47, ENO2, DNAH12, CHAC1, ACER2, NANOS1, FMR1, GMEB2, BTG2, TGFBR3L, DCP1B, COMP, POU4F1, DDAH1, ZNF672, YOD1, SGK1, ZNF275, RIPOR3, THSD1, RDH10, ZNF18, INPP5A, NFATC1, URB2, DTL, KLF6, PLEKHG3, PPCDC, SLC5A3, PPP2CB, TMEM131, LAMB3, TSHZ1, ZNF816, WSB2, TLR3, CCDC43, ASNS, MAP3K12, PPARGC1B, HMGXB3, F2RL1, FOXN2, CSRP1, FRMD8, OSBPL3, VGLL4, PFKFB4, HSPA1B, GPD2, PHLDA1, TPBGL, GCNT4, SYNM, BAG1, DTX3L, NIPAL1, PLEKHF2, FAM234B, TTC4, FAT1, WNT11, MEIS1, BRWD1, PIM3, ZBTB7B, ARG2, ESRRA, RCOR1, GDNF, TMEM65, POU3F2, SERPINB2, ZNF202, RBM14, SMOC1, RAPGEF3, INPP5D, IFNGR1, WDFY2, SIX1, INKA2, SIKE1, TIMM21, ADCK2, ENOPH1, PRAG1, ARHGEF3, RNF152, PRMT2IP, RCBTB1, CCDC148, SP6, DSEL, GAD1, KCNJ2, ZNF311, RCL1, STX3, FANCE, POLH, GAK, NEU3, GOLGA6L10, ZNF569, DUSP9, DYRK3, ZFP1, MAP3K21, SUSD5, RBM12B, ANKRD44, CNNM3, ZNF600, TMBIM1, CHRM4, PRKX, KCTD9, VPS37D, SUCO, PARP12, EPHB1, ENTPD7, NECTIN3, FBXW10, STING1, VEGFA, FOXO1, LHX6, TMEM200A, MYO1D, KLF5, ARRDC2, RRM2B, USP36, RALY, CNKSR2, ZC3HAV1, VWCE, PDCD11, ADGRL2, ACTBL2, CASK, TAF5L, LAMC2, PKIA, ACVR2B, PRMT9, GPR75, IL6R, CNTNAP3C, ZPR1, DENND6B, ULBP3, RIN1, PCDHAC1, DKK2, FLRT3, UNC13B, OSBPL6, RRN3, MICALL1, TMEFF2, INSYN2A, TENT5C, TIMM23B, KLHL25, PHYHIP, ABCA4, ADPRHL1, ANKRD18B, DEPP1, TEX2, CSNK1E, TRIM11, IFRD1, POMZP3, SIPA1L1, HARBI1, PLAUR, PDE7A, MCIDAS, NRIP1, CPEB4, KRABD3, NOM1, FMN1, FKBP5, PPM1L, IRGQ, CCNE2, BMP4, GPRC5A, TENT4B, EML2, CD276, GPR4, STARD6, FAM20B, IGDCC4, USP53, TET3, ISLR2, MREG, ELOVL7, CASP10, FOXC2, KRT19, ABCG4, F2R, JAG1, TRIM9, FCHSD2, NFYA, KL, RNF114, RALGAPB, APAF1, ATP8B1, SANBR, TACC1, PPM1E, MXD1, NHERF1, ITPKC, NXPH2, XPC, PCDHB2, RND3, ARHGEF37, MERTK, AKAP12, NAP1L2, RBBP8, HHIP, TCAF2, TGDS, RTL5, UGDH, NAA50, ZNF197, PLIN2, SF3A3, SLC8A1, MT1X, SLC16A6, UBE3C, RXRA, ZNF746, LIFR, SP100, IGFBP4, TGFBR1, PSG5, PLXNC1, CIC, GYG1, FZD5, HIC2, SORL1, FAM91A1, NAP1L5, FEM1C, MAMDC2, CDC25A, SRRM3, LRIG3, PGAP4, PLEKHA8, PPL, LECT2, SHC4, SHROOM1, AP4E1, COL7A1, ARHGAP10, TM7SF3, LHX9, HOXC5, LIMK2, ADRA1D, LDB3, APOL2, CSNK1A1, DUSP16, YBX3, NUPR1, JADE3, TIMP3, MYO10, PLXNB1, MOB1B, EPHA4, B3GAT2, ITSN2, LRRC8C, GNPNAT1, RTL9, ABHD15, ZNF124, PGBD2, PRRG1, ZNF561, EPOR, CYFIP2, M6PR, PAQR9, NCEH1, DMRTA2, FOXF2, TMEM215, MFAP3L, CRACDL, EXO5, RUSC1, TEX15, RAB44, PERP, NRIP3, PRKCQ, FBXO22, B4GALT6, GLTP, FGD6, DIABLO, TRIM3, RANBP10, PARD3, ZNF324B, PLCL2, TRAF1, TIAM1, PLXNB2, TNRC18, TRAF4, NCS1, GPR87, EXOC3L2, ZNF407, NSMF, TAP1, LTA, APOL6, DYNLT4, PARM1, CTPS1, ARHGAP27, BTG1, SERPINE2, RMC1, CAPN15, ARAP1, TUT7, ZNF841, SPRED2, CRLF1, ARHGAP25, DLX1, ARL8B, CEBPB, GRHL1, DSC3, KCNG1, RGS12, STRIP2, JPH4, FRMPD3, PCDHGC5, UBASH3B, INHBB, ZNF219, KIAA1586, AHDC1, SYTL1, RASAL2, PTGS2, PCNA, SCNN1A, CEP295NL, CASP2, PDGFA, ESYT2, SGPP1, TRANK1, ADPRH, B3GNT7, SOWAHB, DCUN1D3, FOXD3, MSX1, ZNF282, DEDD2, SCHIP1, KLF4, CIMIP2B, FGF12, RUNX3, SPRY4, IL2RB, ERO1B, KIRREL1, CGB7, FOSL2, PTPN13, ZNF337, DGCR8, CCDC8, RNF14, KBTBD8, TRIB3, PRDM15, DIPK2A, BTG3, BCL2A1, TSPAN10, BCL2L1, GRAMD1B, CERS5, CMTM4, CKM, ZNF30, BMP2K, MFSD2A, GCOM1, DAPK1, MAGEE1, ACSL1, ENHO, SMTN, RPS6KA1, OR10A6, FZD1, ZNRF3, FOXE1, KIF21B, FAS, NINJ1, ITPKA, IQCJ-SCHIP1, DDX3Y, ZNF699, LHFPL2, NHS, LPAR1, LHX3, FOXD2, CD55, SIX2, ERN1, GCNT3, ADAMTS1, CPNE5, TNXB, NEDD9, MT1E, SACK1A, CASP3, SNX8, GALNT4, HSPA8, IER3, ZIC2, KLF13, TNRC6C, GADD45A, KANK3, PAK1, C2orf72, PLK3, ZDHHC9, GRHL3, TSC22D1, PLXNA1, ANKRD13B, ZNF468, RGPD5, GKN2, HIPK1, CDC42EP3, HRAS, PHRF1, NGFR, BRF1, CARNS1, SMG7, RNF138, PLEKHA1, KLHL20, GARIN2, CFAP97D1, CRABP2, KIAA1755, CLCA2, KMT5B, EFCAB10, TDG, KDM2B, MAFA, DDI2, GREB1, DNAJC5, MEX3B, C1orf198, ELL2, DNAJC1, XPR1, RASSF10, UBE2H, EEIG1, FAM149A, LRRC15, RALA, ZP3, SLC36A1, CBLB, APOBEC3C, ETS1, MON2, NIBAN1, SPINT1, PLCXD2, STK32B, E2F8, CHST14, RCC2, CHORDC1, TSPAN14, KLHL15, ATAD1, PLCB2, MET, GALR2, AADAC, ODC1, MAST4, RELL1, TFEC, ZSWIM6, PPP2R5A, ZNF239, TANGO2, GABBR2, MTMR9, SMIM13, CAPN12, FOXN3, NBPF9, DCAF17, GABPB2, IL16, MRPL49, STXBP1, CSF3, UTP25, ACTA2, PTBP3, GAL3ST4, NLRX1, GPR3, IGSF9, ASTN2, DGKH, PPM1D, CD24, MN1, OSR1, TRMT1, TBX3, SIPA1L2, CHRNA5, SLC38A3, AKAP19, ZC3H12C, FAM43A, GPC1, PLAT, CEP83, SPAG1, LRRC8A, SYDE2, LYNX1, S1PR3, TEX14, ZNF195, ATP1B3, HACE1, EI24, GUF1, PTHLH, ZFHX3, ZNF473, LIPC, INSYN1, AADAT, PDLIM1, SLC4A7, GDAP2, AMPD3, ZCCHC12, ZNF469, SLC9A1, SESN2, ZNF677, YAP1, TP53I11, EPB41L4B, SLC30A1, HECW2, ANKRD18A, TP53BP2, MED12L, KCNJ12, RBM18, C11orf91, NDN, TRIM24, MAPKBP1, GPAT4, LCAT, NHLRC1, EPN3, LRP3, ZNF765, SEMA3B, DKK1, TRUB1, AMOTL1, ZNF697, MAPK7, GATAD2A, FSCN1, BICDL1, CES3, MEF2A, UBR3, BMPR1B, TNFSF15, SLC30A3, SENP6, SMG6, DNMBP, KIAA1549L, FAM89A, TCF12, P3H2, SMURF1, CHML, ASAP1, LUZP1, INHBA, PLEC, KDM7A, CHSY1, CYP11A1, FOS, BCOR, RNF38, CDT1, ZNF441, TMEM40, HCAR2, MTO1, PDE6G, RGPD8, PIDD1, DUSP11, UCK2, KRT33B, ZNF488, KLF11, KCNK1, ARL4C, PTGS1, ROR1, PROKR1, ALDH3A2, IMPDH1, SNAI2, ARHGEF26, MTHFD1L, GDAP1, CFAP144, CASP7, NOTCH3, POLR1A, ADAMTS7, FGFR3, CBFB, SORBS1, SAMD5, BTBD19, NHSL1, SLC46A1, LYPD6, RALB, VAPB, RNF19B, GALNT18, RGL4, KLHL18, FUT4, RIOK3, UPF1, IRF2BPL, CD82, TMEM268, TXNL4B, NPTX1, GPR146, RASL11A, CCNK, PPME1, HSPA6, PIP5K1A, CCND1, SYT16, CHERP, UHMK1, SERPINE1, SPRYD7, PPFIBP1, GCLM, PRKAB1, NIN, CNST, AP1S3, ZNF296, FSCN2, PSME4, PHLPP1, SERTAD2, ADAM23, HEY1, POLR3A, DNAI3, RAB40C, TMTC3, TRIB1, HBEGF, MMP14, MICB, PAX9, LRATD2, DLL4, VPS13C, PYGO1, TBC1D8, TPPP, SLC16A12, CLN6, SLC60A1, AUTS2, FRMD6, CCDC88C, SACK1H, PRR14L, TSPAN1, DLST, XDH, IBA57, DYRK2, ZNRF1, PI4K2A, COL9A3, OTULINL, HUNK, ITGAM, SPECC1, EIF2S1, EPB41, LDB1, LRRC4, RIC1, IRS2, ZNF28, POGK, PRICKLE2, PALM2AKAP2, PCDHAC2, S1PR4, DCTN5, AGAP1, FRRS1, TRIM26, SFXN1, SOX9, EFNB2, EPHA2, PDPK1, CTDSPL, ARFGEF2, B3GNT8, SLC10A7, SUMO4, FOXC1, DYNLL2, CLDN1, RAD54L2, MYO18A, PHLDA2, UHRF2, TRIM35, ZFP36L2, SLC52A1, HS6ST1, MOB3B, NRCAM, VCF1, DGKA, LRP12, APLN, ENKUR, CABYR, ABCC4, MLXIP, TMEM121B, TSKU, IGF1R, MINK1, CISH, PHLDA3, JARID2, PHGDH, RAP1GAP2, ZNF37A, MOSPD1, MBOAT1, POLR1E, WDR91, DNAH1, SKIDA1, TEAD1, RIPPLY3, STAM, CD83, SFMBT1, PRDM1, IL1RAP, SHANK3, RCAN1, DZIP1L, GPR37, SLC28A3, SNRNP27, TRIM22, RASSF5, FRZB, HAS2, TAB3, CXCL16, GLIPR1, DRAXIN, ADRM1, NOPCHAP1, HSD17B12, PAQR3, PTPN6, BRD4, GK, SDC1, HTR7, ATF3, TSPYL2, DHRS2, MESP1, DSP, LNPEP, BBC3, DUSP10, EEA1, EPN2, ZBTB34, SACK1E, XK, C17orf58, CASKIN1, ISM2, SEMA7A, CXCL8, ZNF667, CHRD, TLE4, THAP6, CCDC82, PITPNC1, ACP7, SCD5, SLC48A1, TNFSF14, TES, LPAR3, CCR7, LDLRAD3, GAREM1, SETD7, KCTD11, DCAF12, DHX33, TAF3, HRCT1, PIP4P2, ZNF695, EPAS1, PPP1R3C, RTTN, SYT10, UTP4, OAS2, GBX2, PRKCD, DPF1, TJP2, NNAT, NOTCH2NLA, PIK3R3, KIF3B, PLXNA2, C3orf80, TLE3, WRAP73, CA13, SESN1, SRGAP2B, RAP2B, PTCHD4, CKB, ANKRD36B, ANK1, NFATC2, ALS2CL, HOMER2, STK4, HDIP1, EID3, CES2, STC1, INSR, URB1, PANX1, NUP58, HIF1A, VAV2, CCDC134, RIMS4, RPS27L, ANKRD11, SERPINB10, PLEK2, DTD2, EFNA5, RREB1, UCP2, HIP1R, OSBPL8, SLC25A16, TMEM64, SPATS2, KRR1, GOLIM4, ATP1A1, RPP25, CPNE8, SMO, STAT3, SLC2A3, SLC4A11, FLT1, N4BP3, WNT5A, NUAK2, PAPPA2, LEF1, SYNE2, LIMS4, BICD2, BCL7A, FAM168A, PLCE1, AKAP9, IL4R, SCARF2, VPS4B, EGR2, PRPF4, TRIM68, KLRG2, NR4A1, RRP12, PROCR, SLC7A7, COL10A1, SOCS2, IGFBP3, TMEM184C, PSTPIP2, ABL2, SLC12A4, CDC42BPG, ULBP2, ARK2N, NT5C3A, C5orf22, LIPG, TIPE3, CD274, TBC1D2B, SOX7, TRMT6, MAPK6, ANKRD6, CCDC90B, LATS2, SLC5A6, TBC1D2, POLK, TGFBRAP1, OXCT2, SLC7A8, IVNS1ABP, KLLN, FUCA1, MYCT1, TNFSF10, TP53INP1, CCND3, CDR2L, KSR1, ZNF236, DNAJC21, PROSER2, TRIM32, IL36G, ZFP90, TRMT61A, PDE12, MPRIP, NQO1, PUS3, TRAM2, WNK1, RICTOR, LONRF1, ESR2, IER5, GPCPD1, EDNRA, RASA2, WDR47, DIP2C, ABCB9, DUSP7, SLC40A1, PLEKHM3, CYGB, RUFY2, LYSMD2, TRIML2, SS18L1, RMND5A, BANP, ITPRIP, NKX2-5, LRRC57, SLFNL1, ARHGAP42, SNTB2, TSHZ3, IL24, ZNF484, TOR4A, BAK1, NBPF14, GDF7, CCNB1IP1, LMTK2, RHBDD1, TINCR, SEMA3F, HELLS, HOXA11, LITAF, DISP2, IFIT3, PODXL, CBX2, PCBP4, ITPR3, EFCAB13, TFPI2, OTULIN, ADM2, MGRN1, KLF1, KIF26A, FICD, PLAC8, TMEM97, NPAT, SPTBN5, RBPMS2, DUSP5, POFUT3, PCDHGB2, IRF1, USP46, ZNF143, RAB38, SNX2, TBC1D13, ZNF548, PTPN14, DAGLA, POU4F2, COL25A1, CAVIN2, REV3L, RAB14, HMOX1, TENT5A, FZD3, PAQR7, PPP1R3G, ZNF562, KBTBD7, AHCTF1, POPDC1, IL1B, MORC4, ELAPOR1, DHX34, UBR1, CCN1, ADRB2, FEZ1, CDKN2B, SLC12A2, COQ8A, NETO2, ZNF551, LHX4, IRS1, BLCAP, WDR4, ARID3A, ZNF341, NPR3, PLEKHA6, PTK2B, DHRS7, SALL1, TLNRD1, WDR17, INA, SAT1, TSC22D2, EHD3, TMEM229B, TLCD1, HK2, ICOSLG, SDC2, RTN4RL1, CTBP2, MMP16, SLC10A3, CSF1, SH3RF1, USPL1, SNTA1, LYPD5, ORAI1, AMER1, TMC7, RBM38, KCNN4, PRKD2, METTL8, CEL, EMSY, CHD7, CASP1, CA14, KLHL8, IRAK2, GALE, KITLG, MDM2, SLC35F5, DLG5, TMEM185B, ZNF662, PRCD, ARVCF, NDST1, KCNG3, RAP1GAP, KCTD12, STIM2, ITGA6, SERPINB7, TMEFF1, SIK1, NSD1, ISG20L2, USP15, SEC61A1, AOC2, TNFSF4, GAREM2, CDYL2, ZNF451, RORA, SHPK, SETBP1, RASGRF1, CCDC15, ATP6V1D, FZD9, CD33, RDH13, PDZD4, ROCK1, FDXR, SRRD, KCNJ15, C3orf70, ERFE, TMPPE, STX6, NTN1, ASAH2B, IFFO2, PLEKHF1, YEATS2, EFNB1, GPRIN1, TNFRSF11B, ITGA2, NKX3-1, GPHN, TNFAIP3, SLC8A2, C2CD3, BRSK2, PDK3, NDRG1, TNFSF9, SFN, MRAS, CLCC1, ABLIM1, KLHL21, RAVER2, SLC3A2, CAMK1G, ZNF335, MMS22L, TGS1, SEMA4D, CCP110, ACHE, NAMPT, RAB39B, CORO1A, SACK1G, YRDC, PRPF18, SASH1, EMILIN1, ACAP1, RIOK1, TBX2, ENTREP1, UFM1, GPD1L, BAZ1A, PCDH10, FNIP2, GSK3B, SOWAHC, NBPF12

Column: Table1.xlsx-S1-Unnamed_4
Caption: Click here for additional data file
Genes (957): OLFML2B, TNRC6C, FBXW9, EPN2, B3GALNT1, NPAS1, PLK2, ATF3, NIPSNAP3B, NGEF, CERS4, CCDC14, OVCH2, SH3YL1, SCHIP1, MLLT3, NIPSNAP3A, ZNF426, ELFN1, C5, ZFC3H1, REC8, KLHL24, PCDHGB6, ZNF521, ANKRD36C, PDK3, DIS3L, ASTN2, GIPC3, SLC25A23, ZNF431, MATK, STXBP2, ZNF121, GRIP1, MGAT3, FNBP1, SLIT3, KLHDC10, TMEM168, GBGT1, ZNF846, COMMD2, KCNQ5, CHD5, SMARCD3, CFAP46, BNIP3, CAMK2B, PRR36, ZNF558, FOXC1, YEATS2, ABCC5, STAT3, CCDC74B, ARHGEF5, FAM120A, SLC16A10, BDNF, ARID5B, KAZN, TRPC6, PIGZ, LYNX1, OTUD3, AIF1L, PCDHB14, COL11A1, DAPK1, PCDHGA6, PIH1D2, NFIX, PHGDH, FAM162A, KCTD15, NFIB, SPACA9, KRT34, CXCL16, SLC8A2, PCDHB9, GPR155, GALNT16, GALNT5, CLCA2, OSBPL5, PIAS3, LRRC3, CSPG5, LRP3, MYO5C, MAPK8IP2, NPTX1, CCDC200, ZCCHC7, SAMD11, DENND11, C2orf72, RAB11FIP4, SALL4, FXR1, PIANP, CCDC149, YPEL1, ZNF57, CRISPLD2, TCF3, ERBB4, SPICE1, RIMS3, CNTRL, ANKRD36, ZNF83, NEURL1B, MCOLN3, RTN4R, CYB561, MANEAL, SLC12A8, TRIM59, LLGL2, JAG2, NLGN1, GAA, SLC43A1, ASNS, DIRAS1, KRT33B, SLC7A5, DLGAP3, SERINC5, TBKBP1, GOLGA8K, SLC2A10, STXBP5L, POFUT3, FBLN2, EVI5L, DZIP1L, ABL1, CENPP, MGARP, SLFN11, DCLK2, CCDC191, ZFP62, OSBPL1A, TXNL4B, CARM1, RADIL, MNS1, KLHL11, FAM107B, ZNF441, NUDT16, BEX1, GRTP1, EPB41L2, GFRA1, GYG1, SLC27A2, RABL3, ZNF738, NEU3, ZNF440, ABCA3, NMT2, LRRC8B, PLD6, STK4, KCNMB3, IRF5, PTAR1, MVB12B, CD55, CHRD, FAM53A, KIF24, IGF2BP2, BDH1, CCDC159, GRHL1, SLC36A1, MAP3K15, PCDHB11, CHRM2, TMCC1, SVEP1, EDN1, AK4, RALGPS1, DNAAF11, ADGRG6, ZNF136, ZNF433, RAB20, ZNF878, RRAGD, GOLGA6L10, PTPN3, ISCA1, ACTBL2, ZNF302, MAPK10, SLITRK3, TLN2, DNAH11, SAXO2, ST3GAL1, VPS35L, RTN1, PIAS2, GOLGB1, SDR42E1, PCDH10, F3, ZNF799, SLC17A7, ECM2, PRKCI, TMEM8B, EPHA4, NCEH1, NOL8, PSG9, HOXB9, SPARC, NUP210, AK8, ABLIM1, PSTPIP2, CCDC74A, OXCT2, ZNF772, STAT5A, CMKLR2, PHC3, ATR, ADSS1, LHX2, CCDC171, C1orf74, GARIN2, CRACD, TET1, HACD4, FRY, EHHADH, GPD1L, MMP24, SCAI, MAGEC1, SYNE1, PTPRS, ZBTB7A, FAS, KRT19, TCAF2, IQCB1, NRXN3, ADAM11, PAIP2B, ATP7B, ZNF439, PSG5, FGFR1, DNAJC13, HOXB8, ARSJ, PLXNB1, SLC16A6, FKBP15, KDM3A, PXYLP1, CPZ, GLB1L3, CAND2, NPR2, SH3BGRL2, BNC2, ZNF275, DNM1, ZNF470, SYNE2, PARP9, SERPING1, TUBE1, PAQR8, ADAMTS1, ALDH3B1, DYNC2H1, PLAGL1, EPHA5, RGS11, TAGLN, GATA2, NPM2, ZNF91, TXNRD3, MED13, ZNF518B, RGS4, NDST2, RAMP2, PIP5K1C, IL17RD, PTCH1, TMEM47, MELTF, GOLGA8N, DENND4A, PRTFDC1, RASGRP1, PSAT1, RPS6KB1, SMAD9, THEM4, TIPARP, SLC1A1, APBB1IP, RAP1GAP2, EGLN3, FAM117A, GALNT13, USF3, SIX3, NSG1, RAB8A, CDK15, RBMS3, PSG6, ACADSB, THSD1, DOCK6, ALDOC, ANKRD1, SAMD12, LXN, SMO, OR2W3, ADARB1, IKZF4, ZNF502, VLDLR, ZNF559, LMNB2, CDKL2, ADM2, TOX, RGMB, ZNF512, PHF2, ELOVL2, CDH11, LRRIQ1, AMIGO1, DCDC2, PCLO, DLX6, MAST1, RNF39, NTN4, PCDHB12, PPM1E, KLF7, WDR17, C6orf132, MXI1, PLSCR4, C4BPB, ZNF333, LGALSL, FANCC, NCAM2, DNAJB4, MYO5B, ZNF594, LPP, ECHDC2, STRBP, TRPC4, FBLN5, ARHGEF18, ECT2, MAP3K7CL, MISP3, COLGALT2, RGS7, MYC, LRP5, POLR1E, SLC25A42, TMEM40, ANKRD33B, LYST, OBSCN, ADCY5, UAP1, MUC1, JAM3, HYKK, APOLD1, ZDHHC21, MKX, ASIC3, SEMA6B, CYB5R5, INTS2, DAB2, DBF4B, MPP7, TLL1, LEF1, LONP1, GALNTL6, DENND4C, LMOD1, MID2, SEL1L3, CEP152, PRR16, SLC45A4, GK5, PAMR1, CDH10, RABGAP1, TPM4, RIPPLY3, DLG1, TSC22D2, NUPR1, DOCK3, VASH2, PSG4, PCDHB16, POLQ, MYCT1, TNIK, NATD1, ZNF484, ZNF442, RAB30, HIP1, WIZ, SACK1H, SENP7, CTSV, DPYSL4, DIPK2A, ZNF618, PDE4A, LMTK1, NFASC, CACNA1A, FAM168A, MINDY1, POU6F1, FBLN7, DDR2, KLC3, ZDHHC23, GPNMB, ERI2, SCD5, TTYH2, MAP3K13, ATP6V0A1, TNFSF4, TCF7L1, ALDH1B1, P4HA1, ZNF160, ATF7IP2, DKK1, MBNL2, ZC3H12B, ZNF814, KRTAP2-3, REEP6, ZNF44, AMOTL2, ZNF782, RAD18, CAMSAP3, CRIM1, SEC31B, ABI3BP, SSBP2, ADGRL1, CC2D1A, NABP1, SYNC, NRTN, MEIOC, PIK3R4, TRPM4, ARHGAP20, ZNF780B, LIMCH1, GMPS, AP3M1, MOB3A, MEGF6, TBC1D2, NOTCH1, CBS, OTULINL, ABCC9, MGAT5B, EFCAB13, ANKS6, NFATC1, LARGE1, PHLDB3, ZNF562, HAS3, DNAJC27, ZNF774, PALM, TFDP2, POLH, SERTAD2, GREB1L, ADAMTSL1, TRMT10B, ANKRD18A, FAM78A, ATP11B, SHOC1, ZNF148, TTN, MYH14, PRKACA, WWC2, MRTFB, TTLL11, UBQLN1, HCLS1, SMARCA4, ADCY9, PCDHGB7, ITPR1, MSLN, OR2A42, ENO2, DIP2C, INHBB, BRD4, PRKCA, ZNF417, FMN2, RHOD, KIF26A, TMEM106A, GGACT, CCDC40, PALM2AKAP2, KIF27, CDC14B, PRKAA2, TNFRSF13C, OLFM2, INPP5D, NEK3, ADAM12, STAT5B, ANK2, STS, C2orf15, CCN2, PDE1C, SSTR1, RNF122, LBH, LGI2, MACROH2A2, RUBCN, FOLR3, TLE4, REEP1, HLTF, EIF2S3B, CREB5, ZNF337, SYT15, KYAT1, ERBB3, VPS8, PDK1, SEMA3E, CMTM4, MAL2, ZNF586, GARNL3, FAM8A1, FAM149A, ZNF773, SRRM3, FBXW2, HSD17B1, ADGRL3, ANKRD18B, ZNF471, PPP2R3A, LMLN, ZSWIM4, CASZ1, HK2, B3GALT9, BCAM, RTN4RL2, PLCXD2, KIRREL3, HLA-DRA, ASF1B, PRKX, KALRN, MTMR4, SIM1, PHYHD1, ZNF551, C9orf85, ZNF557, APC2, PCYT1A, TBC1D30, RHD, NDN, IFT172, TUB, MYLK, EIF4A2, LSM12, FAM89A, COCH, TSC1, ACER2, GNB4, RAB9B, PLEKHG1, EMILIN3, DOT1L, CPA3, GADD45B, FGFR3, UBXN7, CCDC88C, TTLL3, DNAJC6, ZNF778, LUZP2, CCDC190, BRCA1, PSME3, CCBE1, DEFB131B, CCDC80, CDKN2B, PLCB4, ASB16, INSYN1, ZBTB5, FABP3, ATP8A2, GAPVD1, AKAP19, MAPT, CD24, EFNA2, RNF150, HID1, ADAMTS6, RETREG1, CDH6, GRHL3, IGFBP3, CNKSR3, DOP1B, CDK18, ATP8B1, FSTL1, CFAP44, BLTP3A, BRSK2, GLI4, FAM124A, CDK5RAP2, CYP3A5, LPAR1, ANKRD44, LOC102724594, SPATA7, INVS, CA9, TRIM17, NKIRAS2, TUFT1, BRIP1, DSP, DSEL, KIAA0513, FRRS1, OXTR, GOLGA1, CPA4, ZNF169, LHX9, SATB1, SULF1, KIAA1958, MAN2B2, NALF1, ADAM23, ZNF627, ARRDC4, APBA1, EZH1, GNG7, CCN1, ARHGEF9, NPPB, DCAKD, DLX3, CDK20, LRRC7, ZNF791, FAT3, ETHE1, COPG1, ANKRD13A, USP32, TRIM14, CTH, TGFBR3L, AGTPBP1, DUSP2, PAPPA2, RIMKLB, FBXL2, ZNF85, GPCPD1, PPME1, CASKIN1, ZNF493, ZNF700, GABPB2, ELAVL2, DBNDD1, BCAS3, MYBL1, VGLL3, ANKRD27, ZNF724, PLAC8, ZNF699, SBK1, EPHB3, PDE5A, CBX7, CEMIP, CORO2A, DNM2, KITLG, RUNX1T1, BEND7, ZFP28, BMP8B, MYPN, NGF, GPRC5A, OR10A3, EXO5, PTPN13, HACD2, SLC25A36, FBLN1, PNPLA7, PCDHB10, PROS1, PREPL, PSPN, IL33, GPATCH8, CHAC1, CEP164, SIAH2, DTX3L, OCRL, SENP5, ZNF254, DNAH1, ACAP2, ABITRAM, ICAM5, SNX30, PAK2, LYZ, SLC28A3, DIO2, PTBP3, CFAP57, PDE3A, DENND1A, DVL3, ZMAT3, CEP70, ZNF75A, PCDHGA9, DIPK1B, OPHN1, FKTN, ODF2, ASTE1, PIK3CB, CNTLN, MATN2, ANKRD24, BCAT2, ACBD4, CEP78, PPFIA4, CCL28, ALDH5A1, TPPP, FGF12, RPH3AL, CEACAM1, FGF5, GCNT1, MAP7D3, SLC6A9, NXF3, SPATA31H1, UBASH3B, NFIC, S1PR1, INSR, HSPA2, FOXF2, ZXDC, SMAD6, CCDC85A, BTAF1, PIK3CA, ZER1, ZNF510, DMTN, AP1S3, CDH13, NUP188, DHX58, TMEFF2, GPLD1, PSCA, C3orf70, CDH18, ZNF564, PSG1, SMC4, MCM2, GPSM1, CYTH3, ENTREP2, SACK1G, BCL6, LY6E, PCDHGB2, FOXP2, SLC1A4, MRRF, ERBIN, SULT1B1, RAB6B, TBCCD1, TYK2, CFAP96, CHRM3, APLN, BMP4, UNC13B, SYDE2, TBXA2R, CYBB, VSIG10L, ACTG2, KDM7A, LIMS2, LMO7, GNAZ, TINCR, WDPCP, SLC44A2, ULBP1, ZNF708, ZNF354C, LOX, HEG1, CNKSR2, ZBED3, RORA, RBM43, FKBP5, DAB2IP, KIF26B, CYFIP2, MSI2, WASF3, KLHL9, USP13, TRIM58, P3H2, BGN, GOLGA6L9, XRN1, MYCL, MYH3, LMF1, ALDH1L2, ATP9A, PCYOX1L, POSTN, NME5, QRICH2, SAXO1, SLC7A11, EEF2, C1orf198, CD177, USP44, NIBAN1, ZNF615, GPR160, LHPP, SLITRK5, PARP11, GRAMD1C, TBX2, ABCA5, GNAL, VPS13A, KDM4B, NUDT18, NXN, CCDC30, LRFN1, SEMA4D, PGAP4, SPRY1, EVI2A, BTG2, IGFBPL1, PSMD5, TXNIP, WDR31, ONECUT2
